Source: Rummagene, which extracts columns of genes from supplementary tables. Genes are given as human symbols even where the study used another organism, and not in the table's order.

Genes (7): DOCK2, EBF1, FTO, ITGA1, MEIKIN, PTHLH, SSBP2
Column: 13058_2022_1524_MOESM2_ESM.xlsx-Table_S4-Unnamed_7
Caption: conducted a GWAS for three MD phenotypes (DA, NDA, and PMD) using data from **2**  Additional file 2. Supplementary Tables

Genes (27): ADAMTS8, ADAMTS9, ADAMTSL3, ADCY3, AREG, ATXN1, BCL2, BMAL1, ESR1, FAF1, FUT2, INHBB, INTU, LSP1, MTMR11, OSR1, PPARG, PRDM6, PRKG1, RAD51B, SPAG17, TAB2, TBX15, TBX5, TMEM184B, TNS1, ZNF365
Column: 13058_2022_1524_MOESM2_ESM.xlsx-Table_S7-Unnamed_7
Caption: conducted a GWAS for three MD phenotypes (DA, NDA, and PMD) using data from **2**  Additional file 2. Supplementary Tables

Genes (6): CRISPLD2, DESI1, EP300, MTMR11, SHOX2, TMEM184B
Column: 13058_2022_1524_MOESM2_ESM.xlsx-Table_S13-Unnamed_3; 13058_2022_Article_1524.nxml--Gene
Caption: conducted a GWAS for three MD phenotypes (DA, NDA, and PMD) using data from **2**  Additional file 2. Supplementary Tables

Paper: PMC9006574
